Gene lists read by software from the paper's tables and supplementary files (Rummagene). Names were converted to human gene symbols, whatever the organism studied; row order is not kept.

Genes (16): SLC12A6 CHRNA7 ACTC1 CHRM5 SCG5 AVEN KLF13 GREM1 TRPM1 GJD2 MTMR10 RYR3 GOLGA8B B2M ARHGAP11A FAN1
Column: v1.xml-Table_3-Gene

Genes (5): KLF13 FAN1 RYR3 CHRNA7 TRPM1
Column: v1.xml-Table_4-Gene

Genes (7): AVEN GREM1 RYR3 TRPM1 CHRNA7 SCG5 KLF13
Column: v1.xml-Table_5-Gene; v1.xml-Table_10-Gene

Genes (8): GREM1 KLF13 FAN1 RYR3 CHRNA7 SCG5 TRPM1 AVEN
Column: v1.xml-Table_6-Gene

Genes (14): GJD2 KLF13 RYR3 SCG5 GOLGA8B GREM1 ARHGAP11A CHRM5 CHRNA7 TRPM1 ACTC1 B2M AVEN SLC12A6
Column: v1.xml-Table_7-Gene; v1.xml-Table_8-Gene

Genes (6): FAN1 TRPM1 CHRNA7 RYR3 SCG5 KLF13
Column: v1.xml-Table_9-Gene

Paper: PMC3878876
